Source: Rummagene, which extracts columns of genes from supplementary tables. Genes are given as human symbols even where the study used another organism, and not in the table's order.

Genes (31): APOB, PLG, LPA, ADAMTS7, IL6R, LDLR, FLT1, LPL, MIA3, KCNK5, TRIB1, SH2B3, GUCY1A1, PCSK9, TCF21, CXCL12, EDNRA, PHACTR1, KCNE2, HHIPL1, ZC3HC1, ANKS1A, ABO, JCAD, MRAS, PDGFD, PLPP3, WDR12, LIPA, SORT1, HDAC9
Column: v1.xml-Table_7-2-Gene

Paper: PMC5408160
